Paper: PMC5518884
Source: Rummagene, which extracts columns of genes from supplementary tables. Genes are given as human symbols even where the study used another organism, and not in the table's order.

Column: bcj201740x3.docx-0-Gene
Caption: Click here for additional data file
Genes (168): ABL1, AKT2, APC, ATM, BCL2, BCL2L1, BCL3, BCL6, BCR, BIRC2, BIRC5, BLM, BMI1, BRAF, BRCA1, BRCA2, CASP2, CAV1, CCN2, CCNA2, CCND2, CCND3, CCNE1, CD44, CDC25B, CDC25C, CDK16, CDK2, CDK4, CDK6, CDKN1A, CDKN2A, CDKN2B, CDKN2C, CHEK1, CLTC, CSF3, CSK, CTNNB1, CXCL8, CXCL9, CYP1A1, DAP3, DEK, E2F1, E2F3, EGR1, EPS8, ERBB2, ERBB3, ERBB4, ERCC2, ERCC4, ESR1, ETS1, ETV1, ETV6, FANCG, FAT1, FGF1, FGFR3, FGFR4, FOLR1, FOS, FOSL2, FRZB, GADD45A, GAPDH, GNAS, GRB7, GUSB, HDAC1, HIF1A, HMMR, HPRT1, HRAS, HSP90AB1, IFNGR1, IGF1, IL6, IRF1, ITGB1, JUN, JUNB, KMT2A, KRAS, LMO1, LYN, MAP3K8, MAPK10, MCL1, MET, MLH1, MMP1, MMP14, MSH2, MSH6, MTA1, MYB, MYBL2, MYC, MYCL, MYCN, NF1, NOTCH1, NPM1, NQO1, NRAS, NTRK1, NTRK2, NUMA1, OGG1, PCNA, PDGFA, PDGFRA, PGK1, PIK3CA, PIM1, PLAT, PML, PRKAR1A, PTEN, PTPN11, PTPRG, RAD54L, RAF1, RARA, RB1, REL, RRM1, S100A4, SERPINE1, SFPQ, SIAH1, SOD1, SPI1, SPP1, STAT1, STAT3, SYK, TERT, TFDP1, TFE3, TFRC, TGFA, TGFB1, TGFBI, TGFBR3, THPO, TIMP1, TIMP2, TNF, TNFRSF10B, TNFRSF1B, TNFSF10, TOP1, TOP2A, TP53, TPR, TUBB, TYMS, TYRO3, WNT10B, WT1, XPC, XRCC5, YES1, YY1

Column: bcj201740x3.docx-1-Gene_Name
Caption: Click here for additional data file
Genes (173): ABCB1, ABL1, AKT2, APC, AR, AREG, BCL2, BCL2A1, BCL2L1, BCL3, BCR, BIRC2, BIRC5, BLM, BMI1, BRAF, BRCA1, BRCA2, CASP2, CAV1, CCNA2, CCND1, CCND2, CCND3, CCNE1, CD34, CD44, CDC25B, CDC25C, CDH1, CDH11, CDK16, CDK2, CDK4, CDK6, CDKN1A, CDKN2A, CDKN2C, CHEK1, CLTC, COL1A1, CSK, CTNNB1, CXCL8, CXCL9, DAP3, DAPK1, DEK, E2F1, E2F3, EGR1, EPS8, ERBB2, ERBB4, ERCC2, ERCC4, ETS1, ETS2, ETV1, ETV6, FANCG, FAS, FAT1, FGF2, FGFR1, FGFR3, FGR, FOS, FOSL2, FYN, GADD45A, GAPDH, GNAS, GUSB, HCK, HDAC1, HIF1A, HMMR, HPRT1, HRAS, HSP90AB1, IFNGR1, IGF1, IL1B, IRF1, ITGB1, JUN, JUNB, KMT2A, KRAS, LCK, LIF, LYN, MAP3K8, MAPK10, MCL1, MET, MLH1, MMP9, MPL, MSH2, MSH6, MST1R, MTA1, MYB, MYBL2, MYC, MYCN, NF1, NGFR, NOTCH1, NPM1, NQO1, NRAS, NTRK2, NUMA1, OGG1, PCNA, PDGFA, PDGFRA, PGK1, PIK3CA, PIM1, PLAT, PLAUR, PML, PRKAR1A, PTEN, PTGS2, PTK7, PTPN11, PTPRG, RAD54L, RAF1, RARA, RB1, REL, RRM1, S100A4, SERPINE1, SFPQ, SIAH1, SOD1, SPI1, STAT1, STAT3, SYK, TERT, TFDP1, TFE3, TFRC, TGFB1, TGFBI, TGFBR3, THPO, TIMP1, TNF, TNFRSF10B, TNFRSF1B, TNFSF10, TOP1, TOP2A, TP53, TPR, TUBB, TYMS, WNT1, WNT10B, WT1, XPC, XRCC5, YES1, YY1
